Gene lists read by software from the paper's tables and supplementary files (Rummagene). Names were converted to human gene symbols, whatever the organism studied; row order is not kept.

Genes (7): AQP1, CASP4, ERMAP, FLT3LG, ID1, MCAT, WHRN
Column: ECE3-10-10374-s001.xlsx-location_information-State_USA
Caption: America (California, Colorado, Florida, Idaho, Minnesota, Montana, South Carolina, Texas, Washington, and Wisconsin; Appendix **S1**)  Appendix S1  Click here for additional data file

Paper: PMC7548173
